Gene lists read by software from the paper's tables and supplementary files (Rummagene). Names were converted to human gene symbols, whatever the organism studied; row order is not kept.

Genes (11): ATP5PF, CFI, F10, F11, F12, F2, F3, F5, F7, F8, F9
Column: dddt-9-4373.nxml--Code
Caption: indicated that the tablets had sufficient strength to withstand physical abrasion and mechanical resistance (**Table 3**)  Evaluation of floating matrix tablet prepared using different combinations of natural polymersF1F2F3F4F5F6F7F8F9F10F11F12F13F14F15F16

Genes (10): ATP5PF, F10, F11, F12, F2, F3, F5, F7, F8, F9
Column: dddt-9-4373.nxml--Formulations

Paper: PMC4532171
